Paper: PMC12224360
Source: Rummagene, which extracts columns of genes from supplementary tables. Genes are given as human symbols even where the study used another organism, and not in the table's order.

Column: 12935_2025_Article_3790.nxml-Table_1-Gene_Symbol
Genes (21): ADAMTS1 AKAP6 CADM3 CAMK2A DCC DCX EHD3 GALR1 IGLON5 IL33 KCNJ9 LAMP5 LRRC4C MAP6 NFATC2 NRXN2 RAP1GAP2 RHOB SLN STMN4 TRPM8

Column: 12935_2025_Article_3790.nxml-Table_2-Gene_Symbol
Genes (20): ADAMTS18 ALDH1A3 AMIGO2 ANKRD33B ANO4 BUB1B-PAK6 CD163L1 CHST15 CXCL14 FMN1 GOLGA8Q MSMP NPNT PIP5K1B PLAGL1 PPM1H PSD4 ST8SIA3 SULT1C2 UNC5D

Column: 12935_2025_3790_MOESM7_ESM.docx-0-Gene_Symbol
Genes (36): ADAMTS1 AKAP6 CADM3 CAMK2A COL8A1 CPS1 DCC DCX DGKB EHD3 GALR1 GET1-SH3BGR H4C11 IGLON5 IL33 KCNJ9 KIAA0040 LAMP5 LBH LRRC4C LUZP2 MAP6 MYO16 NFATC2 NRXN2 PDE1C PLD5 PTCHD1 RAP1GAP2 RHOB SCN9A SLC8A1 SLN ST6GAL1 STMN4 TRPM8

Column: 12935_2025_3790_MOESM8_ESM.docx-0-Gene_Symbol
Genes (35): ADAMTS18 ADAMTSL5 ALDH1A3 AMIGO2 ANO4 BUB1B-PAK6 CD163L1 CD93 CHST1 CHST15 COL13A1 CSAG3 CXCL14 EFEMP1 FMN1 GOLGA8Q HEPH HES2 JAKMIP1 KRT18 KRT8 MAT1A NPNT P2RY2 PAPPA PIP5K1B PLAGL1 PSD4 SERPINA5 ST8SIA3 TCEAL7 TNFAIP2 UNC5D ZBTB7C ZNF467

Column: 12935_2025_3790_MOESM9_ESM.docx-0-Gene_Symbol
Genes (279): ACAN ACSBG1 ADAMTS1 ADGRG6 AKAP6 AKR1C2 ALDOC ALK ALPK1 ALPK2 AMOT ANKRD65 ANTXR1 AP1G2 AP3B2 APLP1 APOL4 AQP6 ATAD3C ATCAY ATP1A2 ATP2A3 ATP2C2 B4GALT1 BBOF1 BCAN BCL11A BFSP1 BGN BMP7 C2orf80 C3AR1 CABP4 CACNA1F CACNG7 CADM3 CAMK2A CAPN5 CCDC184 CCDC74B CDON CELF3 CELF5 CFAP300 CGB7 CHI3L1 CISH CKMT1A CKMT1B CLEC18C CLEC3B CNN1 CNN2 CNTFR CNTN2 COL1A1 COL6A3 CORO2A CORO7-PAM16 CPNE4 CPPED1 CTF1 DCC DCX DMBX1 DMTN DNAH10 DNAH9 DOC2B DPP6 DRC1 DRC12 DRC7 DUSP9 DYSF EFCAB12 EFHB EHD3 ELAVL3 ENKUR ENPP6 EPB41L3 EPCIP EPS8L1 EXTL1 FAIM2 FAM186B FAM228B FAM3C FBN3 FCGBP FCRLA FER1L5 FIBCD1 FREM1 FUT9 GABRQ GALR1 GDF7 GJB1 GPNMB GPR132 GPR19 GPR45 GPR85 GRIK4 GRIP2 HAP1 HAPLN1 HDC HEPACAM HEY2 HR HSFX1 HTR1D HYDIN IFI44L IGLON5 IKZF2 IL13RA2 IL1RAP IL21R IL33 INA INHBA IQANK1 IQSEC2 ITGA10 JSRP1 KCNH3 KCNIP2 KCNJ9 KCNQ2 KIAA1755 KLHL35 L1CAM LAMP5 LDLRAD4 LHFPL1 LHFPL3 LILRB3 LMTK3 LPAR5 LRCOL1 LRRC4C LYPD1 MAGEC2 MAN1C1 MAP3K9 MAP6 MAPK15 MFAP2 MIA MMP24-AS1-EDEM2 MPP2 MTUS1 MYO7A MYT1 NACAD NAT16 NCAN NDRG1 NDRG2 NEURL1 NFATC2 NINJ2 NKPD1 NLRP3 NNMT NRXN2 NTNG2 OLFML2A OPRD1 OTOF PADI3 PAIP2B PAK3 PCDH10 PDE4C PDGFB PDZD2 PDZD4 PHACTR1 PLAT PLP1 PLPPR4 PMEPA1 PNCK PODNL1 PRELP PRSS33 PSD PTK2B PTPN7 PTPRE QPRT RAB7B RAP1GAP2 RASL11B RASSF5 RENBP RHCE RHOB ROR2 RPE65 RPS6KL1 RTN2 RTN4RL2 RUNDC3A RUNX3 SAMD11 SCN1A SCN3A SCN4B SCNN1G SCUBE3 SELENBP1 SEMA6B SERPINA5 SHISA7 SLC16A3 SLC16A4 SLC25A18 SLC25A43 SLC26A2 SLC2A3 SLC35F3 SLN SNED1 SRMS SSC5D SSTR3 STC1 STK32A STMN4 SULF2 SUSD4 SYBU SYN3 SYP SYT5 TAC3 TENT5C TGFBI TGM2 TIMP3 TLR6 TMEM132C TMEM164 TMEM229B TMEM255A TMEM271 TMEM45A TMEM98 TMPRSS9 TNC TNS1 TOGARAM2 TOX3 TP53I11 TRIM6 TRMT9B TRPM8 TSPOAP1 TTBK1 TUBB4A UNC79 UTP14C VDR VSIG10L VSTM2B VWA1 WNK4 WNT2B ZBTB46 ZCCHC12 ZFP3 ZFP92 ZFR2

Column: 12935_2025_3790_MOESM10_ESM.docx-0-Gene_Symbol
Genes (217): ABCA5 ABCD2 ACADL ACSL6 ADAMTS15 ADAMTS16 ADAMTS18 ADAMTS9 ADGRE2 ADRA2A AGTR1 ALDH1A3 ALDH1L1 AMIGO2 ANKRD33B ANO4 AQP4 ARHGAP29 ARHGEF28 ARPP21 B3GAT2 BDNF BUB1B-PAK6 C11orf87 C2CD4A C3orf80 CA10 CACNB2 CADM2 CALCRL CARD6 CASP4 CCDC102B CCL2 CCN2 CD163L1 CD24 CDH4 CDH6 CDH7 CEMIP CFH CFHR1 CHN2 CHRD CHRFAM7A CHST15 CLSTN2 CLVS2 CNR1 COL23A1 COL24A1 COL8A2 COLEC12 CRB1 CTXND1 CXCL14 DIO2 DLK1 DMD DNAJC6 DOCK5 DOK5 DPP4 DSCAML1 DSG2 ELL2 EML5 ENOX1 ENPP1 ENTREP2 ERBB4 ESRRG EVA1A EVA1C FAM149A FAM180A FGF12 FMN1 GABRA5 GADL1 GASK1B GATA2 GBP1 GBP2 GBP4 GDF6 GOLGA8H GOLGA8M GOLGA8N GOLGA8O GOLGA8Q GOLGA8R GOLGA8S GOLGA8T GPR12 GPR174 GRIA1 HMCN1 IGFBPL1 IGFN1 IL12RB2 IL15RA IL18R1 IRAG1 ISLR2 ITGA11 KCNH1 KCNH7 KCNJ2 KCTD12 KIT KLRC4 LANCL3 LRRC32 LRRK1 LRRTM3 LUM MAP1LC3A MAP3K7CL MARCHF4 MESP1 MET MFAP4 MOXD1 MSMP NAP1L2 NEFL NELL2 NIPAL2 NOS2 NPNT NTRK2 NTSR1 OAS2 PCDH8 PCDHB3 PCDHB4 PCDHB6 PCDHB8 PCDHGA12 PCDHGB2 PCSK2 PCSK6 PDE1A PGM5 PIP5K1B PIRT PLAGL1 PLEKHA7 PLEKHG4B PLK2 POPDC3 PPARG PPM1H PSD4 PTPRM PTPRO RAPGEF5 RASGRF2 RASGRP1 RCAN2 RGS7BP RIMS2 RNF152 RPH3A RPS6KA6 S1PR1 SAMD5 SCIN SCUBE2 SEMA3G SERPINI1 SLC27A2 SLC30A10 SLC4A10 SLC6A11 SLC7A3 SLC9A2 SLFN12 SLITRK3 SLITRK4 SLX1B SNTB1 SORL1 SP8 SPHKAP SPON2 ST8SIA3 SULT1C2 SUSD5 TACR1 TBX22 TCEAL2 TCIM TENM4 TFPI2 THBS1 THSD4 TMEM132B TMEM144 TNFRSF11A TPD52L1 TRPC3 TRPC6 TSHZ3 UNC5C UNC5D VGLL3 XK XKR5 ZDHHC23 ZNF141 ZNF418 ZNF423 ZNF544 ZNF98
